Paper: PMC3461619
Gene lists read by software from the paper's tables and supplementary files (Rummagene). Names were converted to human gene symbols, whatever the organism studied; row order is not kept.

Column: jpr-5-347.nxml--Oligo_Name
Caption: out to 45 cycles using a Rotor-Gene device (Qiagen). Primer sequences are shown in **Table 1**  Primer Sequences used for qRT-PCRGADPHPENKPOMCPDYNET-1ETA RECEPTORETB RECEPTORCOX-1COX-2PTGESPTGDSIL-10IL-1βIL-6NGFTNF-α
Genes (9): IL10, IL6, NGF, PDYN, PENK, POMC, PTGDS, PTGES, PTGS2
